Paper: PMC4978528
Source: Rummagene, which extracts columns of genes from supplementary tables. Genes are given as human symbols even where the study used another organism, and not in the table's order.

Column: elife-16797-supp1.xlsx-RT-PCR_AS_events-GENE_NAME
Caption: majority of neoblast-differential AS events involved cassette exons (61.4%, Figure 1B). RT-PCRs using primers (**Supplementary file 1**)  List of primers for RT-PCR AS events, RNA compete, dsRNA and probes and qPCRs.DOI: http://dx.doi.org/10.7554/eLife.16797.030
Genes (30): ACSL6, ADD3, CDC50A, CEP43, DNM1, DOT1L, EIF3H, EXOC1, FHIP1A, FMNL2, GID4, HERC1, KLHL35, MAP4K3, MAPK8IP3, MARK1, MLLT10, MON1A, NID1, NPY5R, OSTM1, PCCA, PHRF1, RILPL1, SGK3, SNAP25, TEX2, TPD52, WDR47, ZFR

Column: elife-16797-fig3-data1.xlsx-Figure_3-Source_data_1-GENE_NAME
Caption: japonica AS. (B) Comparison between planarian and human stem cell regulated AS (Refers to **Figure 3—source data 1**)  Orthologous gene groups with neoblast/ESC-differential exons in both planarian and humans.DOI: http://dx.doi.org/10.7554/eLife.16797.012
Genes (16): ADD1, ADD3, ANK3, CLASP2, DNM1, EML1, EPB41L5, EXOC1, FMNL2, MARK1, MBNL3, PHKA2, PLOD3, PPFIBP1, RAB11FIP4, SBF2

Column: elife-16797-fig3-data1.xlsx-Figure_3-Source_data_1-HUMAN_GENE; elife-16797-fig3-data1.xlsx-Figure_3-Source_data_1-GENE_ID_1
Genes (20): ADD1, ADD3, ANK1, ANK2, CLASP1, DNM2, EML4, EPB41L3, EXOC1, FMNL2, FMNL3, MARK2, MARK3, MBNL1, MBNL2, PHKA2, PLOD2, PPFIBP1, RAB11FIP3, SBF1

Column: elife-16797-fig4-data1.xlsx-Figure_4-Source_data_1-Best_Human_Blast_Hit
Caption: of RNA binding domains, we identified over 300 putative RNA binding proteins in planarians (**Figure 4—source data 1**)  Annotation of RBPs in planarians.DOI: http://dx.doi.org/10.7554/eLife.16797.015
Genes (203): A1CF, ABT1, ACIN1, ADARB2, AGO2, ALYREF, ANKHD1, ASCC1, BICC1, BLM, CCAR1, CELF5, CNOT4, CPEB3, CPSF6, CSTF2, DAZAP1, DDX1, DDX10, DDX17, DDX18, DDX19A, DDX20, DDX21, DDX24, DDX27, DDX28, DDX31, DDX39B, DDX3X, DDX3Y, DDX4, DDX41, DDX42, DDX43, DDX46, DDX47, DDX49, DDX5, DDX52, DDX54, DDX55, DDX56, DDX6, DGCR8, DHX15, DHX16, DHX33, DHX35, DHX37, DHX8, DHX9, DICER1, DNAJC21, DROSHA, DUS2, EIF1AD, EIF3B, EIF3G, EIF4A1, EIF4A3, EIF4H, ELAVL1, ELAVL4, ESRP1, ESRP2, EWSR1, FMR1, FXR2, G3BP1, GRSF1, HDLBP, HNRNPA2B1, HNRNPD, HNRNPDL, HNRNPF, HNRNPK, HNRNPL, HNRNPUL1, HTATSF1, IFIH1, IGF2BP2, KHDRBS2, KHDRBS3, KHSRP, KIN, LARP7, LSM14B, LSM2, LSM3, LSM4, LSM7, LSM8, LUC7L, MBNL2, MBNL3, MEX3A, MEX3D, MSI1, MSI2, MTREX, MYEF2, NCBP2, NCOA5, NOB1, NOVA2, NUP35, PABPC1, PCBP2, PCBP3, PIWIL1, PNO1, POLDIP3, POLQ, PPIE, PPIL4, PRDM16, PTBP2, PUF60, PUM2, QKI, RBFOX1, RBFOX3, RBM10, RBM12, RBM14, RBM15, RBM18, RBM19, RBM22, RBM24, RBM26, RBM27, RBM34, RBM38, RBM39, RBM4, RBM42, RBM47, RBM48, RBM5, RBM7, RBM8A, RBMS1, RBMX2, RBPMS, RECQL, RECQL5, RNPC3, RNPS1, RPS3, SARNP, SART3, SCAF8, SDSL, SETD1A, SF1, SF3B4, SF3B6, SKIC2, SLTM, SNAPC3, SNRNP200, SNRNP35, SNRNP70, SNRPA, SNRPD1, SNRPD2, SNRPD3, SNRPE, SNRPF, SNRPG, SNRPN, SON, SPEN, SRBD1, SRSF1, SRSF10, SRSF11, SRSF2, SRSF3, SRSF4, SRSF7, SRSF9, SSB, TARBP2, TARDBP, TDRD12, TDRD9, TDRKH, TIA1, TIAL1, TRA2A, TRA2B, U2AF1, U2AF1L4, U2SURP, UPF3A, ZFR, ZMAT2, ZNF341, ZNF622, ZRSR2
